Paper: PMC11231079
Source: Rummagene, which extracts columns of genes from supplementary tables. Genes are given as human symbols even where the study used another organism, and not in the table's order.

Column: Table_2.pdf-0-Unnamed_0
Genes (6): F2, ATP5PF, F8, F3, NDUFA2, C5

Column: Table_2.pdf-0-Unnamed_2
Genes (7): SEMA4D, TWF1, ACKR2, F7, MAB21L3, C4A, DIO2

Column: Table_2.pdf-0-Unnamed_4
Genes (7): F9, F5, C12orf57, PLEKHM1, ACKR2, MAB21L3, CENPX

Column: Table_2.pdf-0-Unnamed_5
Genes (7): SEMA4D, F9, C3, ENPP3, C7, C5, F10

Column: Table_2.pdf-0-Unnamed_7
Genes (6): C4A, C7, C9, DIO2, F2, ARHGEF15
